Paper: PMC8416483
Source: Rummagene, which extracts columns of genes from supplementary tables. Genes are given as human symbols even where the study used another organism, and not in the table's order.

Column: fcell-09-661532.nxml--Cluster_of_differentiation
Caption: fibrosis progression (Ti et al., 2016; Julier et al., 2017; Najar et al., 2019c). **Table 2**  Markers, factors, and microRNAs to discriminate MSCs (Lv et al., 2014; Camilleri et al., 2016; Oeller et al., 2018; Pittenger et al., 2019; Brinkhof et al., 2020; Jingqiu et al., 2021)TGFHGFPGE2IL-1RAIL-6IL10LIFHLA-GIDOInducible NOSTSG-6Gal-1Gal-9HO-1LL37TGF-β1
Genes (32): CD274, TFRC, SELL, VCAM1, CD58, FGFR2, PDCD1LG2, CD34, CD276, CD163, FGFR1, F3, CD9, CD36, TNFRSF1A, ICAM1, TNFRSF1B, IFNGR1, IGF1R, CD200, MCAM, CD14, CD19, KIT, NT5E, IGF2R, ALCAM, CD248, CD44, PTPRC, THY1, NGFR

Column: fcell-09-661532.nxml--Growth_factors
Genes (21): ITGB1, ITGA5, NFIC, FGF2, ITGB3, CLIC1, EDIL3, ITGA1, YAP1, KITLG, ITGB4, VEGFA, WIF1, EPHA2, ITGB2, ITGAV, SUSD2, LIF, NECTIN2, TMEM47, GNAI3

Column: fcell-09-661532.nxml--Regulatory_molecules
Genes (9): IL6, IL10, HGF, IDO1, LIF, TNFAIP6, HLA-G, CAMP, HMOX1
